Paper: PMC9439871
Source: Rummagene, which extracts columns of genes from supplementary tables. Genes are given as human symbols even where the study used another organism, and not in the table's order.

Column: mmc15.csv--Symbol
Caption: Sundquist, 2013, also resembled the IMD-0354 RNA-seq profile (RGES = 0.69, Figure 7F and **Data S14**)  Data S14. Landmark gene expression change induced by selected perturbagens aligned to IMD-0354 RNA-seq DE genes, related to Figure 7
Genes (70): ABHD4, ACBD3, ADAT1, ADGRG1, APPBP2, ARL4C, AURKA, BHLHE40, BMP4, C2CD2, CCNB1, CCNE2, CCNF, CDKN1A, CEMIP2, CENPE, CERK, DUSP6, DYRK3, EIF5, ELOVL6, FHL2, FOXO3, GADD45A, GADD45B, GNA15, GRB7, HEBP1, HOXA5, HSPB1, ICAM1, IL1B, INSIG1, JUN, KIF14, KIF20A, KLHL21, LBR, MAT2A, MMP1, MYL9, NCK1, NFE2L2, NFIL3, NFKB2, NFKBIA, NFKBIB, NFKBIE, PDGFA, PEX11A, PIK3R3, PMAIP1, PTGS2, RELB, SCYL3, SERPINE1, SH3BP5, SLC25A14, SQSTM1, STX1A, SYK, SYNGR3, TIPARP, TNIP1, TRAK2, TSEN2, TUBB6, VAT1, ZFP36, ZNF589

Column: mmc8.xls-CoV_meta_Sig_2-Symbol
Caption: 23 valid SARS/MERS/SARS-CoV-2 infection signatures in total (i.e., robust CoV signatures v2, Figure 3C, **Data S7**)  Data S7. Selected (valid) CoV signatures V2 and the merged meta-signature, related to Figure 3
Genes (127): ADRB2, ALAS1, ALDOC, ARL4C, AURKA, AURKB, BIRC5, BNIP3L, BPHL, BRCA1, BUB1B, CALM3, CASP10, CBR1, CBR3, CCDC85B, CCDC86, CCL2, CCNA2, CCNB1, CCNB2, CCNF, CDC25B, CDC45, CDCA4, CDKN1A, CENPE, CHAC1, CHEK2, COL1A1, COL4A1, CRELD2, CSRP1, CTSD, CXCL2, DDIT4, DUSP14, E2F2, EAPP, EGR1, EIF5, ETFB, ETS1, EXT1, EZH2, FAT1, FHL2, FOS, GADD45A, GAPDH, GATA2, GMNN, HERC6, HMGCR, HOXA5, HSD17B10, ICAM1, IER3, IFRD2, IL1B, INSIG1, ITGAE, ITGB5, JUN, KIF14, KIF20A, KIF2C, LAP3, LBR, LIG1, LYN, MCM3, ME2, MELK, MRPS2, MYCBP, MYL9, NCAPD2, NFIL3, NFKBIA, NFKBIE, NOL3, NOS3, NPDC1, NPRL2, NUP88, NUSAP1, ORC1, PAFAH1B3, PARP1, PCBD1, PIH1D1, PLCB3, PLK1, PLSCR1, PSME2, PSRC1, PTGS2, PTPN12, PTPRF, RALGDS, RPA1, RPA2, RPN1, SATB1, SCARB1, SLC1A4, SLC35A1, SMC4, SOCS2, SOX4, STAP2, STMN1, STUB1, TBX2, TFDP1, TIPARP, TMEM97, TOP2A, TOPBP1, TRAP1, TRIB1, TRIM13, TSC22D3, UBE2C, USP6NL, ZFP36

Column: mmc14.xls-Virus_PPI_shRNA-GeneKD
Caption: or IFNB1 mimicked IMD-0354 with high RGES values of 0.83, 0.63, and 0.58, respectively (**Data S13**)  Data S13. RGES and Wilcoxon rank-sum test results of LINCS perturbagens aligned to IMD-0354 RNA-seq DE genes, together with significant virus-hijacked proteins, related to Figure 7
Genes (12): AP2M1, BRD2, CHMP2A, CSNK2B, DDX10, HYOU1, MARK2, MAT2B, NUP88, RAE1, RHOA, SCCPDH

Column: mmc5.xls-CoV_meta_sig-Symbol
Caption: enriched at the top of the predicted drug lists; Figure S3, Data S3 and **S4**  Data S4. Selected (valid) CoV signatures V1 and the merged meta-signature, related to Figure 3
Genes (131): ADAT1, ALAS1, ALDOC, ARL4C, AURKA, AURKB, BIRC5, BRCA1, BUB1B, CALM3, CAT, CBR1, CBR3, CCDC85B, CCL2, CCNA1, CCNA2, CCNB1, CCNB2, CCNE2, CCNF, CDC25A, CDC45, CDK1, CDK2, CDKN1A, CEBPD, CENPE, CHAC1, CHEK1, CHEK2, COG2, CSK, CTSD, CXCL2, DDB2, DECR1, DNAJB1, E2F2, EAPP, EGR1, EIF5, ETFB, ETS1, EXT1, EZH2, FAH, FKBP4, FOS, FOSL1, GADD45B, GAPDH, GMNN, H2BC12, HADH, HES1, HSD17B10, ID2, IFRD2, IL13RA1, IL1B, INSIG1, ITGAE, ITGB5, JUN, KCNK1, KIF14, KIF20A, KIF2C, LIG1, MCM3, ME2, MELK, MEST, MPZL1, MSH6, MYBL2, MYCBP, NCAPD2, NFE2L2, NFIL3, NFKBIA, NFKBIE, NPRL2, NUSAP1, ORC1, PARP1, PCNA, PDGFA, PHKG2, PIK3CA, PLK1, PLSCR1, PNP, POLE2, PSRC1, PTGS2, PTPN12, PYGL, RALA, RALGDS, RELB, RPA1, RPA2, RPA3, RRP1B, SCARB1, SCYL3, SHB, SMC4, SOCS2, STMN1, STUB1, SUV39H1, TBX2, TENT4A, TFDP1, TIPARP, TMEM97, TOP2A, TOPBP1, TRAP1, TRIB1, TRIM13, TSC22D3, TWF2, UBE2C, UBE2L6, USP6NL, VDAC1, ZFP36
